Paper: PMC2996992 (part 2 of 2)
Gene lists read by software from the paper's tables and supplementary files (Rummagene). Names were converted to human gene symbols, whatever the organism studied; row order is not kept.

Column: 1471-2164-11-496-S2.XLSX-D0D3AS-Unnamed_86
Genes (6): CNOT4, TTF2, PTPRJ, MYEF2, SUMF1, NFX1

Column: 1471-2164-11-496-S2.XLSX-D0D3AS-Unnamed_87
Genes (6): GSS, RBM25, MECR, ACTL6A, NMT1, OXCT1

Column: 1471-2164-11-496-S2.XLSX-D0D3AS-Unnamed_88
Genes (7): CNOT4, RAD23B, MTMR2, MYEF2, CRBN, RUNX1, MSH6

Column: 1471-2164-11-496-S2.XLSX-D0D3AS-Unnamed_89
Genes (7): GTF2H4, RANBP2, HNRNPLL, MECR, CDK16, OXCT1, RUNX3

Column: 1471-2164-11-496-S2.XLSX-D0D3AS-Unnamed_90
Genes (7): SENP1, MYEF2, PHF21A, CRBN, NCOA1, QKI, RARS1

Column: 1471-2164-11-496-S2.XLSX-D0D3AS-Unnamed_91
Genes (7): NUP93, SNX15, EED, CDK16, RBBP6, PRKAG2, MECR

Column: 1471-2164-11-496-S2.XLSX-D0D3AS-Unnamed_92
Genes (7): SQSTM1, SIGIRR, SART3, APC, ASB1, PHF21A, CRBN

Column: 1471-2164-11-496-S2.XLSX-D0D3AS-Unnamed_93
Genes (7): ARID4B, IDH3A, HNRNPLL, SCPEP1, CDK16, HDAC9, PRKAG2

Column: 1471-2164-11-496-S2.XLSX-D0D3AS-Unnamed_94
Genes (7): PML, PHF21A, QKI, HDAC4, ASB1, RBM3, IDS

Column: 1471-2164-11-496-S2.XLSX-D0D3AS-Unnamed_95
Genes (7): PRKAG2, NUP43, SRSF2, POLB, G3BP2, NCOR2, ARID4B

Column: 1471-2164-11-496-S2.XLSX-D0D3AS-Unnamed_96
Genes (6): NUP93, APTX, ASB1, SLC25A3, SRSF7, ILF3

Column: 1471-2164-11-496-S2.XLSX-D0D3AS-Unnamed_97
Genes (6): PML, SNRK, SART3, KCNN4, ARID4B, TRA2B

Column: 1471-2164-11-496-S2.XLSX-D0D3AS-Unnamed_98
Genes (6): POLB, BCOR, MRPS25, KIF5C, HDAC9, SLC25A3

Column: 1471-2164-11-496-S2.XLSX-D0D3AS-Unnamed_99
Genes (6): KIF22, APTX, PPP1CB, IPPK, PML, HDAC4

Column: 1471-2164-11-496-S2.XLSX-D0D3AS-Unnamed_100
Genes (6): SNRK, RBM23, SNRPB, POLB, RB1CC1, LEPR

Column: 1471-2164-11-496-S2.XLSX-D0D3AS-Unnamed_101
Genes (6): APTX, MANBA, BCOR, SPTBN1, G3BP2, FBXW7

Column: 1471-2164-11-496-S2.XLSX-D0D3AS-Unnamed_102
Genes (5): MCL1, SNRK, ETNK1, STK4, PPP1CB

Column: 1471-2164-11-496-S2.XLSX-D0D3AS-Unnamed_103
Genes (5): STK10, PRKAA1, RBM23, MAP3K5, BCOR

Column: 1471-2164-11-496-S2.XLSX-D0D3AS-Unnamed_104
Genes (5): TBCD, FBXW7, DNAJC11, MSH5, PPP1CB

Column: 1471-2164-11-496-S2.XLSX-D0D3AS-Unnamed_105
Genes (5): MYH10, CPAP, ETNK1, TFRC, RBM23

Column: 1471-2164-11-496-S2.XLSX-D0D3AS-Unnamed_106
Genes (5): TP53BP1, PKN2, NEDD4, PRKAA1, FBXW7

Column: 1471-2164-11-496-S2.XLSX-D0D3AS-Unnamed_107
Genes (5): ASH1L, ETNK1, DNAJC11, TRAF2, NFKB1

Column: 1471-2164-11-496-S2.XLSX-D0D3AS-Unnamed_108
Genes (5): CPAP, NFX1, ZNF395, CCT3, PRKAA1

Column: 1471-2164-11-496-S2.XLSX-D0D3AS-Unnamed_109
Genes (5): NMT1, DNAJC11, UBE3A, METTL3, PKN2

Column: 1471-2164-11-496-S2.XLSX-D0D3AS-Unnamed_110
Genes (5): PSAP, ASH1L, CNOT4, CPAP, UGDH

Column: 1471-2164-11-496-S2.XLSX-D0D3AS-Unnamed_111
Genes (5): PSEN1, PKN2, OXCT1, SF1, ZNF395

Column: 1471-2164-11-496-S2.XLSX-D0D3AS-Unnamed_112
Genes (5): METTL3, ASH1L, MYEF2, LRP8, RAD18

Column: 1471-2164-11-496-S2.XLSX-D0D3AS-Unnamed_113
Genes (5): CHD9, ZNF395, MECR, PRDM8, PSAP

Column: 1471-2164-11-496-S2.XLSX-D0D3AS-Unnamed_114
Genes (5): EPC1, PSEN1, CCNL1, METTL3, CRBN

Column: 1471-2164-11-496-S2.XLSX-D0D3AS-Unnamed_115
Genes (5): PSMC5, RAD18, CDK16, PSAP, DUSP16

Column: 1471-2164-11-496-S2.XLSX-D0D3AS-Unnamed_116
Genes (5): CAPN3, PSEN1, INTS2, PHF21A, PRDM8

Column: 1471-2164-11-496-S2.XLSX-D0D3AS-Unnamed_117
Genes (5): CASP8, USP36, CCNL1, PRKAG2, RAD18

Column: 1471-2164-11-496-S2.XLSX-D0D3AS-Unnamed_118
Genes (5): TTF2, PRDM8, SLC25A39, PSMC5, GPAM

Column: 1471-2164-11-496-S2.XLSX-D0D3AS-Unnamed_119
Genes (5): ASB1, INTS2, ACTL6A, USP37, CCNL1

Column: 1471-2164-11-496-S2.XLSX-D0D3AS-Unnamed_120
Genes (5): USP36, PSMC5, ARID4B, CFLAR, PTPN7

Column: 1471-2164-11-496-S2.XLSX-D0D3AS-Unnamed_121
Genes (5): INTS2, PTPRC, GPAM, SLC25A3, MTMR2

Column: 1471-2164-11-496-S2.XLSX-D0D3AS-Unnamed_122
Genes (5): DNAJA3, USP37, PML, USP36, PTPRJ

Column: 1471-2164-11-496-S2.XLSX-D0D3AS-Unnamed_123
Genes (5): POLB, GPAM, PTPN7, RBM25, VAPB

Column: 1471-2164-11-496-S2.XLSX-D0D3AS-Unnamed_124
Genes (5): PTPRC, HNRNPLL, APTX, USP37, RAD23B

Column: 1471-2164-11-496-S2.XLSX-D0D3AS-Unnamed_125
Genes (5): SYTL2, RANBP2, PTPN7, LONP1, PTPRJ

Column: 1471-2164-11-496-S2.XLSX-D0D3AS-Unnamed_126
Genes (5): RBM25, RARS1, PTPRC, SNRK, QKI

Column: 1471-2164-11-496-S2.XLSX-D0D3AS-Unnamed_127
Genes (5): NUP93, RAD23B, BCOR, RBBP6, PTPRJ

Column: 1471-2164-11-496-S2.XLSX-D0D3AS-Unnamed_128
Genes (5): SIGIRR, RBM25, PPP1CB, SART3, RANBP2

Column: 1471-2164-11-496-S2.XLSX-D0D3AS-Unnamed_129
Genes (5): RBM23, RARS1, HDAC9, RAD23B, RBL1

Column: 1471-2164-11-496-S2.XLSX-D0D3AS-Unnamed_130
Genes (5): RBBP6, SCPEP1, FBXW7, RANBP2, HDAC4

Column: 1471-2164-11-496-S2.XLSX-D0D3AS-Unnamed_131
Genes (5): RARS1, SIGIRR, ETNK1, RBM3, G3BP2

Column: 1471-2164-11-496-S2.XLSX-D0D5AS-Unnamed_6
Genes (13): OSBPL9, TRAF3IP2, FANCA, PQBP1, IFI16, CNTROB, TXNRD2, NXF1, PTPRC, CERT1, MTHFD1L, STAMBP, NUP62

Column: 1471-2164-11-496-S2.XLSX-D0D5AS-Unnamed_7
Genes (18): HSPH1, NXF1, STARD4, MTR, CELF1, SASS6, SPRED2, NBN, DIAPH2, FYN, FANCD2, SIGIRR, RGL2, CERT1, TRAF3IP2, PML, ABI2, BNIP3L

Column: 1471-2164-11-496-S2.XLSX-D0D5AS-Unnamed_8
Genes (14): INCENP, SPRED2, RREB1, PML, ABI2, LRP8, FANCG, NXF1, EPAS1, PPARA, RBM23, ARHGEF18, POMT1, SMG6

Column: 1471-2164-11-496-S2.XLSX-D0D5AS-Unnamed_9
Genes (12): NUP62, RAD54B, POMT1, ECI2, ERC1, STAMBP, MYH10, PSAP, G3BP2, SRSF2, RBM23, FANCA

Column: 1471-2164-11-496-S2.XLSX-D0D5AS-Unnamed_10
Genes (11): EPC2, SRSF7, STAMBP, RAD54B, SRSF2, CELF1, NXF1, SCP2, MTCH1, FANCD2, NUP62

Column: 1471-2164-11-496-S2.XLSX-D0D5AS-Unnamed_11
Genes (12): PTK2B, YME1L1, ABR, FYN, ABCG1, SF1, MSH5, SRSF7, POMT1, EPC2, CELF1, IFI16

Column: 1471-2164-11-496-S2.XLSX-D0D5AS-Unnamed_12
Genes (10): YME1L1, SF1, NBN, TXNRD2, MSH5, FANCG, MAP3K3, TSEN2, IFI16, RCC1

Column: 1471-2164-11-496-S2.XLSX-D0D5AS-Unnamed_13
Genes (11): RAD54B, HSPH1, TSEN2, PTPRC, NBN, PML, TTF2, MSH5, CHD1, MAP3K5, STAMBP

Column: 1471-2164-11-496-S2.XLSX-D0D5AS-Unnamed_14
Genes (11): NBN, RCC1, RGL2, EPC2, CELF1, PML, RNMT, POLH, TTF2, MINK1, MAP3K8

Column: 1471-2164-11-496-S2.XLSX-D0D5AS-Unnamed_15
Genes (11): HNRNPLL, DARS1, RNMT, PML, POLH, FANCL, CHD1, RGS3, SIGIRR, IFI16, YME1L1

Column: 1471-2164-11-496-S2.XLSX-D0D5AS-Unnamed_16
Genes (11): RGS3, HIPK1, QKI, RAD18, POLH, HNRNPLL, STAT4, HIBADH, FANCL, MAP3K5, HSPH1

Column: 1471-2164-11-496-S2.XLSX-D0D5AS-Unnamed_17
Genes (11): RCC1, RAD23B, EZH2, TIAM1, RAD18, TNFAIP3, FANCL, QKI, G3BP2, MSH5, TPP1

Column: 1471-2164-11-496-S2.XLSX-D0D5AS-Unnamed_18
Genes (10): TNFAIP3, RAD18, FANCA, RAD23B, CFLAR, G3BP2, CHD1, MAP3K8, CLSPN, NBN

Column: 1471-2164-11-496-S2.XLSX-D0D5AS-Unnamed_19
Genes (8): FANCD2, RAD23B, CFLAR, HIBADH, DARS1, CLSPN, G3BP2, NFKB1

Column: 1471-2164-11-496-S2.XLSX-D0D5AS-Unnamed_20
Genes (6): PSIP1, GIT2, PTK2B, CLSPN, NFX1, AGO4

Column: 1471-2164-11-496-S2.XLSX-D0D5AS-Unnamed_21
Genes (5): HIPK1, ABCG1, OSBPL9, MINK1, FANCG

Column: 1471-2164-11-496-S2.XLSX-D0D7AS-Unnamed_6
Genes (11): PTPRC, PARP1, CNTROB, CHD1, FUT8, FYN, TXNRD2, HDAC9, TRAF3IP2, PPARA, HIPK3

Column: 1471-2164-11-496-S2.XLSX-D0D7AS-Unnamed_7
Genes (15): PARP1, ECI2, INCENP, SPRED2, TNFRSF1A, POMT1, ABI2, CHD2, PTPRC, PRKAA1, ST8SIA4, NCOA2, ST6GAL1, HDAC4, CSNK1D

Column: 1471-2164-11-496-S2.XLSX-D0D7AS-Unnamed_8
Genes (14): MYH10, MAP3K5, CSNK1D, POMT1, CELF1, NCOA2, PARP1, FANCA, RASA3, LRP8, PTPRC, ECI2, ST8SIA4, RGS3

Column: 1471-2164-11-496-S2.XLSX-D0D7AS-Unnamed_9
Genes (10): CSNK1D, NCOA2, POMT1, CELF1, PRKAA1, ARHGEF18, FANCD2, RGS3, AHR, PAPOLA

Column: 1471-2164-11-496-S2.XLSX-D0D7AS-Unnamed_10
Genes (9): PAPOLA, MTCH1, EZH2, CHD1, RGS3, CELF1, EPAS1, POMT1, EPC2

Column: 1471-2164-11-496-S2.XLSX-D0D7AS-Unnamed_11
Genes (8): PAPOLA, CHD1, TIAM2, FANCA, CHD2, IFI16, POLA1, TXNRD2

Column: 1471-2164-11-496-S2.XLSX-D0D7AS-Unnamed_12
Genes (9): CHD2, CELF1, POLA1, FANCD2, WWP2, ABR, CREM, CHD1, POLB

Column: 1471-2164-11-496-S2.XLSX-D0D7AS-Unnamed_13
Genes (10): WWP2, JMJD1C, EPC2, POLB, CHD2, PARP1, PAPOLA, POLH, PTPRC, STK38

Column: 1471-2164-11-496-S2.XLSX-D0D7AS-Unnamed_14
Genes (10): WDR33, WWP2, EPC2, MAP3K8, STK38, CSNK1D, POLH, IFI16, CHD1, RASGRF2

Column: 1471-2164-11-496-S2.XLSX-D0D7AS-Unnamed_15
Genes (10): PARP1, WDR33, STK38, RGS3, MCM3, RAD18, MAP3K8, CHD2, DARS1, LTA4H

Column: 1471-2164-11-496-S2.XLSX-D0D7AS-Unnamed_16
Genes (10): PARP1, TNFAIP3, CSNK1D, WWP2, MAP3K5, MAP3K8, DPYSL2, RAD18, RAD23B, POLA1

Column: 1471-2164-11-496-S2.XLSX-D0D7AS-Unnamed_17
Genes (10): TSC22D3, POLB, STARD4, TNFRSF1A, STK38, BLM, NFKB1, BARD1, DARS1, CSNK1D

Column: 1471-2164-11-496-S2.XLSX-D0D7AS-Unnamed_18
Genes (10): BRIP1, MAP3K8, MLKL, POLH, POLA1, CPT1B, AHR, RAD23B, CFLAR, DARS1

Column: 1471-2164-11-496-S2.XLSX-D0D7AS-Unnamed_19
Genes (9): HIPK1, BCOR, STARD4, AGO4, EPAS1, GIT2, BLM, POLB, CREM

Column: 1471-2164-11-496-S2.XLSX-D0D7AS-Unnamed_20
Genes (8): HIPK1, POLH, BRIP1, CPT1B, EZH2, WDR33, MLKL, PARP1

Column: 1471-2164-11-496-S2.XLSX-D0D7AS-Unnamed_21
Genes (7): RAD18, CREM, HIPK1, EZH2, CSNK1D, WDR33, FANCA

Column: 1471-2164-11-496-S2.XLSX-D0D7AS-Unnamed_22
Genes (7): FANCA, EZH2, DARS1, PARP1, RAD23B, FANCD2, PRKAA1

Column: 1471-2164-11-496-S2.XLSX-D0D7AS-Unnamed_23
Genes (7): DPYSL2, FANCA, RAD18, JMJD1C, BLM, CSNK1D, FANCD2

Column: 1471-2164-11-496-S2.XLSX-D0D7AS-Unnamed_24
Genes (8): DHRS13, JMJD1C, FANCD2, DARS1, FLT1, TSC22D3, ARID1A, BARD1

Column: 1471-2164-11-496-S2.XLSX-D0D7AS-Unnamed_25
Genes (8): DPYSL2, DARS1, RAD23B, ZBTB1, BRIP1, SMG6, JMJD1C, AGO4

Column: 1471-2164-11-496-S2.XLSX-D0D7AS-Unnamed_26
Genes (8): TSC22D3, DPYSL2, SMG6, FLT1, HDAC9, FUT8, BLM, AHR

Column: 1471-2164-11-496-S2.XLSX-D0D7AS-Unnamed_27
Genes (8): TSC22D3, MLKL, TNFRSF1A, AGTPBP1, HDAC4, FYN, AGO4, JADE2

Column: 1471-2164-11-496-S2.XLSX-D0D7AS-Unnamed_28
Genes (7): SMG6, AGO4, ABCA2, BRIP1, AHR, ARIH1, FOSL2

Column: 1471-2164-11-496-S2.XLSX-D0D7AS-Unnamed_29
Genes (7): SENP6, MLKL, CAPN7, AHR, EPAS1, HDAC9, EPC2

Column: 1471-2164-11-496-S2.XLSX-D0D7AS-Unnamed_30
Genes (7): ABCA2, MLKL, HIPK1, HDAC4, EPC2, FUCA2, FOXP1

Column: 1471-2164-11-496-S2.XLSX-D0D7AS-Unnamed_31
Genes (6): FUT8, EPAS1, ABCA2, EZH2, TTLL3, IFI16

Column: 1471-2164-11-496-S2.XLSX-D0D7AS-Unnamed_32
Genes (6): ILF3, FANCA, FYN, EPAS1, PTPN18, HIPK1

Column: 1471-2164-11-496-S2.XLSX-D0D7AS-Unnamed_33
Genes (6): MCM3, FANCD2, JAK3, ARIH1, EZH2, HIPK1

Column: 1471-2164-11-496-S2.XLSX-D0D7AS-Unnamed_34
Genes (6): MCM3, RERE, JMJD1C, EZH2, SENP6, FANCA

Column: 1471-2164-11-496-S2.XLSX-D0D7AS-Unnamed_35
Genes (6): ZBTB1, EPC2, NFKB1, MAP3K5, FANCA, FANCD2

Column: 1471-2164-11-496-S2.XLSX-D0D7AS-Unnamed_36
Genes (6): FLT1, PAM, FANCD2, NR4A2, JMJD1C, TTLL3

Column: 1471-2164-11-496-S2.XLSX-D0D7AS-Unnamed_37
Genes (6): PTPN18, JMJD1C, CDK16, AGTPBP1, ZBTB1, PER1

Column: 1471-2164-11-496-S2.XLSX-D0D7AS-Unnamed_38
Genes (6): FLT1, GNS, PIGT, POLA1, SMG6, ZBTB1

Column: 1471-2164-11-496-S2.XLSX-D0D7AS-Unnamed_39
Genes (6): POLA1, POLB, JADE2, AGTPBP1, SUMF1, FLT1

Column: 1471-2164-11-496-S2.XLSX-D0D7AS-Unnamed_40
Genes (6): POLB, CAPN7, POLH, GSN, AGTPBP1, SMG6

Column: 1471-2164-11-496-S2.XLSX-D0D7AS-Unnamed_41
Genes (6): JADE2, PPARA, FOSL2, SMG6, POLH, IDS

Column: 1471-2164-11-496-S2.XLSX-D0D7AS-Unnamed_42
Genes (5): BCOR, FUCA2, JAK3, CAPN7, JADE2

Column: 1471-2164-11-496-S2.XLSX-D0D7AS-Unnamed_43
Genes (6): CAPN7, LTA4H, PRPF39, PPP1CB, FUT8, FOSL2

Column: 1471-2164-11-496-S2.XLSX-D0D7AS-Unnamed_44
Genes (6): FOSL2, PRPF39, FUT8, MCM3, FYN, WDR33

Column: 1471-2164-11-496-S2.XLSX-D0D7AS-Unnamed_45
Genes (6): MAP3K5, PPP3CA, ARIH1, FUCA2, FYN, RAD18

Column: 1471-2164-11-496-S2.XLSX-D0D7AS-Unnamed_46
Genes (6): SENP6, FUT8, ARIH1, WDR33, PRDM8, PAM

Column: 1471-2164-11-496-S2.XLSX-D0D7AS-Unnamed_47
Genes (6): EPC2, MTHFD1L, PRKAA1, FYN, CDK16, BARD1

Column: 1471-2164-11-496-S2.XLSX-D0D7AS-Unnamed_48
Genes (6): RAD18, SENP6, PIGT, TTLL3, RBM25, ARIH1

Column: 1471-2164-11-496-S2.XLSX-D0D7AS-Unnamed_49
Genes (6): USP36, PTPN18, EPC2, RAD23B, ASB1, MTHFD1L

Column: 1471-2164-11-496-S2.XLSX-D0D7AS-Unnamed_50
Genes (6): USP37, RARS1, TTLL3, POLA1, FOXP1, SENP6

Column: 1471-2164-11-496-S2.XLSX-D0D7AS-Unnamed_51
Genes (6): BACH2, GNS, EPC2, POLB, PTPRC, PTPN18

Column: 1471-2164-11-496-S2.XLSX-D0D7AS-Unnamed_52
Genes (6): PTPRJ, BLM, TTLL3, SUMF1, POLH, FOXP1

Column: 1471-2164-11-496-S2.XLSX-D0D7AS-Unnamed_53
Genes (6): SRSF2, GNS, GSN, PTPN18, BARD1, BCOR

Column: 1471-2164-11-496-S2.XLSX-D0D7AS-Unnamed_54
Genes (6): FOXP1, IDS, SRSF7, SUMF1, RBM25, PPP1CB

Column: 1471-2164-11-496-S2.XLSX-D0D7AS-Unnamed_55
Genes (6): RAD23B, GSN, PRPF39, GNS, IFI16, SP100

Column: 1471-2164-11-496-S2.XLSX-D0D7AS-Unnamed_56
Genes (6): PPP3CA, ILF3, RARS1, SUMF1, IDS, SREBF2

Column: 1471-2164-11-496-S2.XLSX-D0D7AS-Unnamed_57
Genes (6): IFI16, BLM, WDR33, JAK3, GSN, TLE4

Column: 1471-2164-11-496-S2.XLSX-D0D7AS-Unnamed_58
Genes (6): PRKAA1, GMPPA, SRSF2, TNFRSF1A, ILF3, LTA4H

Column: 1471-2164-11-496-S2.XLSX-D0D7AS-Unnamed_59
Genes (6): JAK3, IDS, CPAP, NSD2, MCM3, SRSF7

Column: 1471-2164-11-496-S2.XLSX-D0D7AS-Unnamed_60
Genes (6): ZNF236, LEPR, MAP3K5, IFI16, RAD18, PARP12

Column: 1471-2164-11-496-S2.XLSX-D0D7AS-Unnamed_61
Genes (6): MTRR, CSDE1, ILF3, LTA4H, USP36, ST6GAL1

Column: 1471-2164-11-496-S2.XLSX-D0D7AS-Unnamed_62
Genes (6): INSIG1, USP37, CDC73, RERE, TNFAIP3, MCM3

Column: 1471-2164-11-496-S2.XLSX-D0D7AS-Unnamed_63
Genes (6): PTPRC, TSEN2, UBE3A, NFKB1, MAP3K5, JAK3

Column: 1471-2164-11-496-S2.XLSX-D0D7AS-Unnamed_64
Genes (6): LEPR, MTRR, ST8SIA4, ARID1A, PTPRJ, NR4A2

Column: 1471-2164-11-496-S2.XLSX-D0D7AS-Unnamed_65
Genes (6): TSEN2, RERE, PAM, BARD1, BRIP1, LTA4H

Column: 1471-2164-11-496-S2.XLSX-D0D7AS-Unnamed_66
Genes (6): MCM3, ARID1A, RUNX3, CDK16, NFKB1, RBM25

Column: 1471-2164-11-496-S2.XLSX-D0D7AS-Unnamed_67
Genes (6): MAP3K5, NR4A2, BRIP1, NCOA1, PIGT, RAD23B

Column: 1471-2164-11-496-S2.XLSX-D0D7AS-Unnamed_68
Genes (6): RNMT, RANBP2, EED, PAM, ASB1, MTRR

Column: 1471-2164-11-496-S2.XLSX-D0D7AS-Unnamed_69
Genes (6): RERE, HERC3, RNMT, PER1, CDK16, RARS1

Column: 1471-2164-11-496-S2.XLSX-D0D7AS-Unnamed_70
Genes (6): POLA1, MAPKAPK2, SCPEP1, NFKB1, CBFA2T2, PIGT

Column: 1471-2164-11-496-S2.XLSX-D0D7AS-Unnamed_71
Genes (6): BLM, ASB1, NR4A2, POLB, QKI, ZNF276

Column: 1471-2164-11-496-S2.XLSX-D0D7AS-Unnamed_72
Genes (6): PER1, HDAC9, SRSF2, QKI, POLH, PAM

Column: 1471-2164-11-496-S2.XLSX-D0D7AS-Unnamed_73
Genes (6): CDK16, PPARA, SRSF7, HDAC4, POLA1, HDAC9

Column: 1471-2164-11-496-S2.XLSX-D0D7AS-Unnamed_74
Genes (5): POLB, HDAC4, PARP12, SCLY, BCOR
